Source: Rummagene, which extracts columns of genes from supplementary tables. Genes are given as human symbols even where the study used another organism, and not in the table's order.

Genes (22): ANKMY1, CCDC180, CFAP119, CFAP221, CFAP46, CFAP54, CFAP69, CFAP74, CFAP99, DLEC1, DPY30, GOT1L1, GRK3, LRGUK, LRRC43, LRRC72, MORN2, PPP1CC, SPAG17, SPAG6, SPATA17, SPEF2
Column: 41422_2025_1135_MOESM33_ESM.pdf-0-Unnamed_0

Genes (13): CFAP20, CFAP47, CFAP65, CFAP70, FAM228B, HYDIN, KIF9, LRRD1, MAP1S, MYCBPAP, SPACA9, SPAG16, SPATA4
Column: 41422_2025_1135_MOESM33_ESM.pdf-1-Unnamed_1

Genes (18): ANKMY1, BTBD16, CCDC180, CFAP119, CFAP221, CFAP46, CFAP54, CFAP74, DLEC1, GMCL1, GOT1L1, GRK3, LRRC43, LRRC72, LRRD1, PPP1CC, SPACA9, SPAG6
Column: 41422_2025_1135_MOESM34_ESM.pdf-0-Unnamed_0

Paper: PMC12297659
